Paper: PMC6624735
Source: Rummagene, which extracts columns of genes from supplementary tables. Genes are given as human symbols even where the study used another organism, and not in the table's order.

Column: Table_1.XLSX-Supp_Table-1A-Gene_Symbol
Caption: PARK2 KO neurons, and 119 of these were connected to mitochondria (Figure 1F,G and **Supplementary Tables S1A,B**)  Click here for additional data file
Genes (1047): AARS1 AARSD1 ABCE1 ACLY ACOX1 ACP1 ACSL1 ACSS1 ACTN4 ACTR2 ACVR2A ADAR ADD1 ADD2 ADD3 ADGRL2 ADGRV1 ADNP ADSL AFDN AGAP3 AGFG1 AHCTF1 AHCY AHCYL1 AHDC1 AIDA AIG1 AIMP1 AK1 AK2 AKAP12 AKAP9 AKR1B1 ALDOA ALDOC ALYREF AMPD2 ANK2 ANKFY1 ANKRD35 ANKRD50 ANKS1A ANO6 ANP32A ANXA2 ANXA5 AP1B1 AP1S1 AP3B1 APMAP APOOL ARF6 ARHGAP21 ARHGAP23 ARHGAP35 ARHGEF2 ARMC6 ARMCX1 ARMCX2 ARPC2 ARPC3 ARPC4 ARPC5 ARPC5L ARRB1 ARVCF ASTN1 ATAT1 ATF2 ATL3 ATP1A2 ATP2B2 ATP6AP1 ATP6V0A1 ATP6V0C ATP6V0D1 ATP8A1 ATP8A2 ATRX ATXN10 B3GLCT BANF1 BASP1 BAX BCAS2 BCAT1 BCLAF1 BLOC1S1 BOLA2B BORCS5 BRINP3 BRIX1 BRSK2 BSG BUD31 BZW1 BZW2 C19orf25 C1orf198 C1orf21 C2CD5 C2orf72 C5orf24 CAB39 CABLES2 CACNA1B CACNB1 CACNB3 CACYBP CAD CADM3 CALD1 CALM3 CAMK2D CAMKK2 CAND1 CANX CAP1 CAPZA1 CARHSP1 CARM1 CASP3 CAT CBARP CBX5 CCDC127 CCDC177 CCDC50 CCDC8 CCDC88C CCDC93 CCS CCT3 CCT5 CCT6A CCZ1 CD82 CDC42BPA CDC42BPB CDC42EP4 CDC5L CDH11 CDH13 CDH7 CDIP1 CDK5 CDK5RAP2 CEBPZ CELF1 CELF2 CELF4 CELSR2 CELSR3 CEMIP2 CEP128 CEP250 CEP68 CHAMP1 CHCHD2 CHCHD4 CHD4 CHERP CHMP1B CHMP5 CHN1 CHORDC1 CHST14 CHTOP CIAPIN1 CIRBP CLIC1 CLIC4 CLIP2 CLPB CLTA CLTB CMAS CMC1 CNBP CNDP2 CNNM2 CNOT12 CNTFR CNTN1 CNTN2 CNTNAP2 COA5 COA6 COA7 COL6A1 COMT COPG2 COPS3 COPS4 COPZ1 CORO1A CORO1B CORO1C COX17 CPD CPSF4 CPSF7 CRABP1 CRBN CRHBP CRIP2 CRKL CRMP1 CROCC CRTAC1 CSE1L CSPG5 CSTB CTBP1 CTNNA1 CTNND1 CTPS1 CTPS2 CTSB CTTN CTTNBP2NL CUL1 CUL3 CWC15 CXCR4 CYB5A CYP7B1 CYRIB DAAM1 DACH1 DAGLB DAZAP1 DBN1 DBNL DCBLD2 DCTN1 DCTN2 DCTN3 DCTN5 DCTN6 DDAH1 DDAH2 DDR1 DDX17 DDX18 DDX19B DDX21 DDX39B DDX5 DENR DHRS7 DHX15 DHX9 DIABLO DIS3L2 DKC1 DKK3 DLG4 DLGAP4 DMTN DNAJC7 DNER DNM1 DNM1L DNTTIP2 DPAGT1 DPP10 DPY19L1 DPYSL2 DPYSL3 DPYSL4 DPYSL5 DTD1 DYNC1H1 DYNC1I2 DYNC1LI1 DYNC1LI2 DYNLRB1 EDF1 EDIL3 EDNRB EEA1 EED EEF1A2 EEF2 EFNA5 EFNB1 EFNB3 EFTUD2 EGFR EHBP1 EHD1 EHMT1 EIF1AY EIF1B EIF2AK2 EIF3A EIF4A1 EIF4A3 EIF4B EIF4G3 EIF4H EIF5 ELAVL1 ELAVL3 ELFN1 ELMOD1 ELOA ELOVL2 ELP2 ENAH ENDOD1 ENO1 ENO2 EPB41 EPB41L4A EPHA4 EPHB1 EPHB2 EPHX2 EPS15L1 ERG28 ERH EVL EXOC1 EXOC2 EXOC3 EXOC4 EXOC5 EXOC7 EXOC8 EZR FAM120C FAM162A FASN FBL FBLL1 FDPS FEN1 FGFBP3 FHL1 FIBP FIP1L1 FKBP15 FKBP3 FLII FLNA FMN2 FN3K FNBP1L FSD1L FTSJ3 FXYD7 FYTTD1 FZD1 GABARAPL2 GABRA3 GABRB3 GALNT17 GAPDH GAR1 GDI1 GDI2 GEMIN5 GFPT1 GFRA2 GIPC1 GLE1 GLOD4 GLRX3 GLUD1 GLYR1 GMFB GMIP GNL3 GNPDA1 GOLGA3 GOLGA4 GOLM2 GPC1 GPC4 GPD1L GPI GPM6A GPM6B GPSM1 GRB2 GRIN1 GRIPAP1 GSPT2 H1-0 H1-5 H2AC21 H2AX H3-3A HARS1 HDAC2 HDAC6 HDGF HDGFL3 HEATR1 HECTD4 HERC1 HGS HIBADH HINT1 HIP1 HLTF HMGA2 HMGN1 HMGN3 HMGN4 HNRNPA0 HNRNPA1 HNRNPA2B1 HNRNPA3 HNRNPAB HNRNPC HNRNPD HNRNPDL HNRNPH1 HNRNPH2 HNRNPH3 HNRNPK HNRNPL HNRNPR HNRNPU HNRNPUL2 HOOK3 HP1BP3 HSCB HSD17B12 HSP90AA1 HSPA4 HTT HUWE1 IDH1 IDI1 IGF1R IK IKBIP ILF2 ILF3 IMPDH2 IPO9 IQGAP2 IRGQ ISLR2 ISOC1 IST1 ITGA6 ITPR2 JAGN1 JAM2 JAM3 JPT1 KAT7 KCNK10 KCNN3 KDELR1 KDM2A KHDRBS2 KIF21A KIF21B KIF23 KIF3A KIF5A KIF5B KIF5C KIFAP3 KIFBP KIRREL1 KIT KLC1 KLC2 KLC4 KRT6A KTN1 L1CAM LAMA1 LAMB1 LAMC1 LAMP5 LAS1L LASP1 LCMT1 LDHA LDHB LEMD3 LHFPL2 LIMA1 LIMCH1 LIMD2 LLGL1 LMNA LMNB1 LMNB2 LRP2 LRRC17 LRRC57 LRRC8D LRWD1 LTBP1 MACROH2A1 MACROH2A2 MAD1L1 MAGEA4 MAGOHB MANBAL MAP1LC3A MAP2K4 MAP3K12 MAP4K4 MAP6 MAPK1 MAPK10 MAPK8 MAPK8IP1 MAPK8IP3 MAPRE1 MAPT MARCKS MARCKSL1 MARK2 MAT2A MAT2B MATR3 MBD3 MCM2 MDGA1 ME3 MEAK7 MECP2 MEST METAP1 MGST1 MICAL1 MIMS2 MITD1 MIX23 MKI67 MMP15 MOB4 MOXD1 MPRIP MRPS12 MRPS15 MRPS18B MRPS2 MRPS23 MRPS28 MRTO4 MSI2 MSL1 MSN MT1G MTA1 MTA2 MTARC2 MTMR1 MTRF1L MTTP MVK MYEF2 MYH10 MYL6 MYO1B MYO1E NASP NCAM1 NCAN NCKAP1 NCS1 NDC1 NDE1 NDEL1 NDN NDST1 NECTIN2 NEDD4L NEFL NEFM NEGR1 NF2 NFASC NFIA NHERF1 NID1 NIFK NIN NIT1 NKIRAS2 NME2 NOC2L NOC3L NOL7 NOL9 NONO NOP56 NOP58 NOTCH1 NOVA1 NPC2 NPDC1 NPEPPS NPM1 NPR2 NPTX2 NRP2 NRXN1 NRXN3 NSFL1C NT5DC3 NTHL1 NUDC NUDT1 NUDT21 NUDT3 NUP160 NUP205 NUP35 NUP37 NXF1 OCIAD2 OGA OGT OTP OXCT1 P2RX3 P4HTM PABPN1 PACSIN2 PAFAH1B1 PAFAH1B3 PAICS PAK1 PAK2 PARK7 PAX2 PBX1 PCBP4 PCDH7 PCDH8 PCDH9 PCDHB2 PCDHGB4 PCDHGB6 PCNA PCNT PCSK1N PDAP1 PDCD11 PDCD5 PDCD6IP PDPK1 PDZD11 PDZRN3 PDZRN4 PEBP1 PELP1 PEPD PEX16 PFDN2 PFKL PFKM PGAM1 PGAP1 PGD PGK1 PGM2L1 PHC2 PHGDH PHLDB1 PHYHIPL PI15 PIAS1 PIGK PIGS PIK3C2B PIN1 PIP4K2B PIPOX PKM PLCD1 PLCG1 PLEKHA6 PLEKHG2 PLIN2 PLP1 PLPPR1 PLRG1 PLXNA2 PLXNA4 POGZ PPFIA2 PPHLN1 PPID PPP1CC PPP1R12A PPP1R16A PPP1R18 PPP1R21 PPP1R9A PPP2R1A PPP2R5E PPP5C PRDX2 PRDX4 PREP PRKAA1 PRKAR1A PRKRA PRPF19 PRPF8 PRPH PRRT2 PRRT3 PSAT1 PSD2 PSIP1 PSMA1 PSMA3 PSMA5 PSMA6 PSMA7 PSMB5 PSMB6 PSMB7 PSMD6 PSMF1 PSPC1 PTBP1 PTBP2 PTMA PTP4A2 PTPN13 PTPN23 PTRHD1 PUM3 PYGB RAB12 RAB3A RAB3B RAB3C RAB8B RABEP1 RAD23B RAD50 RAI14 RALGAPB RALY RALYL RANBP1 RAP1GDS1 RAPH1 RBBP4 RBFOX1 RBM15B RBM4 RBM4B RBM8A RBMX RBMXL1 RBP1 RCC1 RCC2 RDX REPS1 RHOA RNF214 RNF5 RNPS1 ROBO1 ROBO2 RPL15 RPL18 RPL9 RPLP1 RPN2 RPS11 RPS4X RRAS2 RRBP1 RRP9 RRS1 RSL1D1 RSL24D1 RTN1 RTN4RL2 RUFY3 S100A13 S100A9 SAFB SAFB2 SAP18 SAR1A SARM1 SARNP SBDS SCAF1 SCAI SCN3A SCUBE2 SCYL1 SDC3 SDCBP SDHAF4 SDK2 SEC23A SEC23B SELENOS SEMA3A SEMA5A SEMA7A SEPTIN11 SEPTIN5 SEPTIN6 SERPINI1 SEZ6L SF3B1 SF3B4 SF3B5 SF3B6 SFPQ SGTA SH3BGRL3 SH3BP4 SH3GL2 SH3PXD2B SHTN1 SKP1 SLC12A2 SLC12A5 SLC15A2 SLC16A1 SLC22A23 SLC25A17 SLC27A1 SLC2A1 SLC2A13 SLC2A3 SLC32A1 SLC33A1 SLC38A10 SLC38A12 SLC43A2 SLC6A6 SLIT1 SLK SLTM SMARCA1 SMARCA2 SMARCA5 SMARCB1 SMC2 SMNDC1 SNAP25 SNAP91 SNCAIP SNF8 SNPH SNRNP40 SNRPD1 SNRPE SNU13 SNW1 SNX12 SNX14 SNX18 SNX30 SOD1 SON SORBS1 SORCS1 SORD SP8 SPAST SPECC1 SPECC1L SPIN1 SPTAN1 SPTBN1 SPTBN2 SPTBN4 SPTLC2 SRGAP3 SRRM1 SRSF10 SRSF12 SRSF3 SRSF9 SSR1 SSR4 ST13 STAM STARD7 STAU1 STK39 STMN1 STOX2 STRBP STRN3 STRN4 STX7 STXBP6 SUDS3 SUGP2 SUMO2 SUN2 SUOX SUPT6H SV2A SYN3 SYNCRIP SYNE1 SYNJ1 SYT1 SYT2 SYT3 SYT6 TAF15 TAGLN3 TALDO1 TARS1 TBC1D10B TBCA TBCB TBCE TBL3 TCP1 TDP1 TENM1 TEX10 THRAP3 TIMCC TIMM8B TJP1 TKT TLN1 TMA7 TMED2 TMEFF1 TMEM192 TMEM201 TMEM35A TMEM65 TMEM97 TMSB4X TMT1A TMTC4 TMX3 TNIK TNPO1 TOP1 TOP2A TOP2B TOR1AIP1 TPBG TPI1 TPM3 TPM4 TPPP TRA2B TRAF2 TRH TRIAP1 TRIM2 TSC22D1 TSG101 TSN TSPAN11 TSPAN18 TSPYL4 TTC19 TTLL12 TTN TUBB TUBGCP3 TUSC3 TXNL1 UBA1 UBA2 UBA6 UBE2E3 UBE2L3 UBE2L6 UBE2N UBE2O UBE2V2 UBXN1 UCHL1 UFC1 UGDH UGP2 UMPS URB1 USF2 USP14 USP22 USP24 VANGL2 VAT1L VAV2 VBP1 VCL VCPIP1 VGF VIM VMP1 VPS26B VPS28 VPS29 VPS33B VPS37B VPS4A VPS4B VPS9D1 VTA1 WASF1 WDR18 WDR41 WDR43 WDR48 WNK1 WNK2 WNT7A XAB2 YARS1 YBX1 YKT6 YTHDC1 YWHAB YWHAE YWHAG YWHAH YWHAQ YWHAZ ZDHHC13 ZMAT2 ZMYND8 ZNF326 ZNF346 ZNF462 ZNF532 ZNF69 ZYX

Column: Table_1.XLSX-Supp_Table-1B-Gene_Symbol
Caption: PARK2 KO neurons, and 119 of these were connected to mitochondria (Figure 1F,G and **Supplementary Tables S1A,B**)  Click here for additional data file
Genes (119): AARS1 ABCE1 ACOX1 ACSL1 ACSS1 ADSL AK2 ALDOC ANK2 APOOL ARMCX1 ARMCX2 ATF2 BAX BCAT1 BLOC1S1 BRINP3 BSG CAT CHCHD2 CHCHD4 CIAPIN1 CLIC1 CLIC4 CLPB CMC1 COA5 COA6 COA7 COMT COX17 CTSB CWC15 CYB5A DDAH1 DDAH2 DIABLO DNM1L DYNC1I2 FAM162A FASN FDPS FEN1 FIBP GLOD4 GLUD1 HARS1 HEATR1 HIBADH HSCB IDH1 ILF3 KIFBP LDHB MAPK1 MAPK10 MAPK8 MAPK8IP1 MARK2 MAT2B ME3 MECP2 MGST1 MIEF1 MIMS2 MIX23 MRPS12 MRPS15 MRPS18B MRPS2 MRPS23 MRPS28 MTARC2 MTRF1L NIT1 NOC3L NOL7 NTHL1 NUDT1 OCIAD2 OGT OXCT1 PARK7 PFDN2 PHYHIPL PIN1 PKM PPP1CC PPP2R1A PRDX4 RAB8B RAI14 RAP1GDS1 RNF5 SARM1 SDHAF4 SLC16A1 SLC25A17 SNPH SOD1 SORD SPTLC2 STARD7 SUOX TIMM8B TMEM65 TPPP TRIAP1 TTC19 TUSC3 UBA1 WASF1 YKT6 YWHAB YWHAE YWHAG YWHAH YWHAQ YWHAZ

Column: Table_1.XLSX-Supp_Table-1C-Gene_Symbol
Caption: PARK2 KO neurons, and 119 of these were connected to mitochondria (Figure 1F,G and **Supplementary Tables S1A,B**)  Click here for additional data file
Genes (104): ACO2 ACSL4 AGAP2 AGPS AKAP8 AKT1 ANK2 ARGLU1 ARMCX2 ARMCX3 ATAD1 ATF2 ATP5F1B ATP5PF BAD BCKDHA BCKDK BCL2L13 BNIP3L BSG CDS2 CEND1 CHCHD3 CIAPIN1 CNR1 CPT1C CREB1 DNAJC19 DNAJC5 DNM3 DYNC1I2 ERBB4 FASN FLVCR1 FUNDC2 FYN GDAP1 GJA1 GOLPH3 GPAM GSK3A GSK3B HSD17B4 HSP90AB1 ILF3 LIG3 MAP2K2 MAPK1 MAPK8IP1 MARK2 MAVS MECP2 MFF MIEF1 MRPL1 MRPL14 MRPS16 MTFR1L MTRES1 MTX3 NCBP1 NDUFV3 OCIAD1 PACS2 PAK5 PARP1 PDHA1 PGAM5 PHB1 PHB2 PHYHIPL PI4K2A PNKP PRKCA PRKCE PSEN1 RAF1 RAI1 RANBP2 REEP1 RMDN3 RPS3 SARM1 SLC16A1 SLC25A46 SLC35F6 SLC44A1 SLIRP SND1 SNPH SRC STOML2 STXBP1 SUPV3L1 SYNE2 TFAM TMEM11 TOMM20 TOMM70 VDAC1 VDAC2 VPS13C VPS35 XPC
